Paper: PMC6527683 (part 4 of 12)
Gene lists read by software from the paper's tables and supplementary files (Rummagene). Names were converted to human gene symbols, whatever the organism studied; row order is not kept.

Column: 41467_2019_9773_MOESM23_ESM.xlsx-Supplementary_Dataset_20-Supplementary_Dataset_20_Predicted_regulatory_effects_of_genes_NR_B_cells_r2_0_5
Caption: Supplementary data 20
Genes (1287): ZNF92, ACADM, CHP2, TSPAN3, ZNF385D, GLTP, PARVG, KCNQ5, CCDC39, PTPN5, SPMIP11, ADAMTS3, PAG1, ERC2, IL15, VSTM5, ANKRD28, GRIK4, FEZF1, ERN2, ASAP1, C14orf132, NCKAP1, LDAF1, NCR2, CLHC1, ELMOD1, GALNT2, PTPRZ1, SV2B, MAGI2, POU3F2, COMMD6, OTOG, EDARADD, SERPINB6, KIT, TLE3, TAS2R8, SMYD2, DDR2, NPIPA7, PGLYRP1, PAPOLA, ST6GALNAC5, PMEPA1, LRFN2, CELF4, KLF9, CPA3, LAPTM5, PUM2, CCDC60, DCP2, MMP11, POU6F2, ELK4, HDDC2, NPBWR1, PODXL, SLC45A3, GIPR, MOXD1, GSG1L, PROX1, SIX2, GRM8, PAX2, CHN1, RMDN2, FLRT2, ARPP21, RAD23B, UTP11, ADGRB3, ST8SIA6, PRDM7, NECAP1, SMIM15, SLC60A1, CDNF, ADAMTS5, ALG11, HSPA14, RPUSD3, UTS2B, USP31, AP4M1, ARL4C, SLC31A1, LRAT, TMEM184B, FGG, EMB, CCDC59, EPHB1, KATNAL2, POU1F1, SLC35D2, HPD, CYSLTR2, MPRIP, COPRS, ADAMTS18, SYNDIG1L, FIP1L1, KAT2B, DAD1, WDR7, UBL3, C12orf75, RGS9, VIM, RAPGEF5, COX19, CDK18, NANOS2, CPO, PTPRU, UBE2V2, PRDM5, FBXO24, COPZ1, TNFSF13B, ALX4, FKBP11, PLEKHA2, TAS2R9, RIMS1, UBE3C, SLC6A9, SOHLH2, MEX3B, EIF3E, CHD8, CNOT4, ZKSCAN5, KCNU1, MCHR1, PRLHR, ADAP1, ID4, TJP2, CDH6, SLC25A47, NOL11, CHMP2B, SLC35F3, KIAA1586, KY, DCBLD1, NIPSNAP3A, SLC17A5, FNDC3A, PKP2, LRP2, STX12, FAM110B, ANKLE2, H4C16, ADCY5, CLDN12, SYNRG, TNFRSF13B, CNIH3, OSBPL3, LRRC32, SPAG9, HSPB3, FOXP4, CPEB3, ZSCAN32, SETBP1, TMEM121, WNT1, ANP32D, DDX60L, SNX29, HNF4G, MAP2K3, GPR176, BAMBI, TBL1XR1, TSG101, WT1, NOAZFP, VRK1, RASGRP3, RGS3, OR52E2, RGL1, EYA3, ALG6, SLC10A2, WDR25, RASSF9, CEP41, BDKRB2, STK17A, SLIT2, DDX60, TUBE1, SGPP2, BEGAIN, ZSCAN21, LRCH3, CHL1, ZBTB20, SGPP1, SYN3, ATP7B, STC1, TEAD1, CDH23, ST8SIA3, KCNQ1, MAF, TCL1B, SERPINI2, ARL4A, ALG10B, OR52A1, RGPD6, ADCY8, RAPGEF2, METTL3, ODF4, HACL1, STMN4, ADAMTS1, CLDN5, GLI3, FGF18, SP3, SYNDIG1, C11orf58, WNT3A, VRTN, PSD3, FIG4, ADGRF4, MGARP, SAMD8, PRDM6, ADAM20, SYNE2, GRIN3A, ALKAL2, FHDC1, MBTD1, ADCY6, PPFIA1, WARS1, NEK6, SLC22A3, AK9, SIPA1L3, CDK14, RTN4, ZNF100, MYO3B, OR52A5, GCLM, EFNA5, MSANTD3, CTNNAL1, GRHL1, UTP25, TCF4, FAXC, RAB5A, RPP30, OLA1, TMBIM6, DAB1, ACP7, ATAD2, GAK, ADAMTS2, GRIN2B, TINCR, IFT38, OR10AD1, PTCHD3, SPTLC3, NRG2, MOCS1, TNFRSF21, FARS2, ZNF385B, ZNF678, PARD3B, RAB27B, ARF1, HS3ST3B1, DIPK2A, SNX19, RESP18, ALX1, TRAPPC14, MED6, MTHFD1L, PRMT8, ANKRD13C, CDYL2, ZNF703, STON1-GTF2A1L, IRX6, MYPOP, HEY1, COPS3, MTRR, ZNF718, MYH13, IRF6, LCTL, WDR31, MRPL19, LILRB3, TOX4, CFAP61, ZKSCAN1, CACNB3, MTFR1, RAB18, DYNLRB2, CAV1, ERAP2, USP47, ELK3, GAS7, TAL2, PRKAG2, PLPP4, FXR1, RARRES1, ATP8A2, KCNJ3, PMAIP1, REST, RPL26, ATG4B, RNPEP, HSDL2, MMP26, FAM3C, PDGFRA, IYD, TRDMT1, IGFL3, EMP1, BEND4, CCDC184, FHIP1B, SFXN4, CLNK, ASTN1, CHRNB3, EFCAB7, COX18, LDHAL6A, DNAJC30, TET3, OGFRL1, ST7, PAX5, ANKH, CNGA4, PTCD2, CEACAM4, SLC36A1, LILRB4, NKX6-1, TFB1M, MKX, PRR4, FAM76A, FOXN2, LECT2, AP3D1, C11orf42, ARHGEF15, KAT6B, TP73, ANKRA2, SLC5A11, DTNA, ITGB3BP, USP39, PPP1R8, EMC2, SEC31A, C3orf49, BTBD2, ZNF280D, PARVB, CSGALNACT1, SLFN12L, RBFOX3, NR4A2, MRPS27, IFT54, DNAH5, KCMF1, MAST4, HSF2, RNMT, ZBTB26, METTL14, GABRA4, MC3R, SOX17, COLGALT2, MAP1B, CAPN2, POLR2B, XKR8, PSTPIP1, TMEM38B, MAP10, KIF2A, BTLA, AXIN2, ZNF770, NBEA, MIMS1, RESF1, DHX32, MICAL1, SRSF11, C10orf105, ZNF250, MCM7, GBE1, BRD10, PGBD2, MKLN1, NOA1, DNAH14, MBLAC1, CHRNA10, MRPS35, XDH, PTBP3, AQP11, PHEX, XYLT1, TAFA4, OR4E2, CD82, ZNRF2, MAPKAP1, C6orf118, PCSK1, TRIM35, ROR1, MYOCD, RNF130, SUN1, ADGRA3, LYG1, SH3BP5, TIGD4, VSTM2L, CAPN8, SORL1, FAM163A, ABCA4, DCLK1, EIF2AK4, TMEM74, LRATD1, NIM1K, GNAL, FBXO28, BICD1, LGR6, CDCA8, GRXCR2, SLC26A4, F13A1, EIF3H, SLC5A8, ZCCHC7, SYNJ2BP-COX16, TSC2, LYG2, KLHL2, SYNPO2, SLC2A9, ANKRD33B, GABRB1, STX6, SHISA3, NRG1, MC5R, HS6ST1, TOR1B, AFP, TMEM68, MRGPRX1, VPS39, GGTLC1, SUGCT, WWC2, ZNF331, GRHPR, FIGN, URGCP-MRPS24, COPS8, NR2F2, CD96, PDGFD, ACAP2, TTC27, TEX10, ABCA1, SLF2, SOWAHC, GOLGA7, KIAA1614, DRC9, ZNF451, CCL11, SLC7A1, LDLRAD4, AGFG2, LEKR1, PLS1, GRIN2A, NLRC3, CFAP69, COQ2, DRC2, CRYZ, ADPRHL1, LAMTOR4, ROCK2, DYNAP, OPRK1, PMP2, MCTP2, BIRC6, NME1-NME2, BTG3, COPS6, LYLDT1, BMERB1, L3MBTL2, CAMK1G, APMAP, CCDC91, GJA1, MRGPRG, DTYMK, PDE7A, FLCN, UPP1, SMC5, TNC, EPHA4, OSBPL6, TM4SF4, NFYA, TMEM86A, NRSN2, USP7, EPCAM, GAL3ST4, KLF7, ZBTB34, ARF3, PLA2G4E, DESI2, RRM2, MSTN, TNNI3K, CTTN, UGCG, BICC1, CLDN20, CRNKL1, STX7, TAAR6, FYN, YIPF4, H3-5, CFAP144, NRN1, ARHGAP17, CASZ1, COL19A1, DUSP29, HS3ST2, LRRC28, SMAD3, ZHX1, ESM1, LHX2, DISP1, MMRN1, MGST1, CHST11, HPCAL1, PDSS2, TBC1D4, OC90, SMAD6, AKAP19, DGUOK, DIS3L2, MUCL1, ARHGAP24, SMAP1, TCHP, CLXN, WNT10B, DYM, CNIH4, EPB41L4B, MAD2L1, GRTP1, CCN6, SIM1, BABAM2, ZNF273, PKHD1, TTLL3, UEVLD, LMBRD1, FADD, BUD23, FMNL2, OR51V1, SH2D4B, RBFOX1, SYNPO, MEF2A, ARHGEF28, SH3BP5L, TSPAN14, ZNF16, PITPNC1, IQCJ-SCHIP1, ACYP2, TLX3, CYP2W1, MYBPC1, HMGN3, RC3H2, PHIP, SH3BP4, EIPR1, ZNF641, DAPP1, SPIC, C7orf25, CNPY4, NIPA1, PRELID2, STMN2, SMAD2, NEK2, C2orf68, YBX3, CUBN, POT1, DIP2C, PHACTR3, ST8SIA5, PTCHD4, MLXIPL, RABGAP1, TMEM245, INTS6, NFU1, TAF6, MYO5A, PDE10A, TAS2R7, NINJ1, NOX3, WNK2, REG3G, GPR158, STAG3, METTL6, PLXNA2, ZBTB43, GYG1, UNCX, FLT4, GRB14, GUCY2C, PAQR3, XXYLT1, TWF1, LAMA3, NPC2, RCN1, ANK3, PGPEP1L, TUBB6, DCC, SLC36A2, LRRC8C, KDM2B, POFUT3, CELSR1, GRHL2, HDAC7, AASS, STRBP, NVL, PPIC, ONECUT2, CPVL, TPH2, PLAC8, DNAJA2, ATP8A1, CA10, CIMIP1, DHRS12, CCDC185, IRX5, RUNX1, BMP7, CEACAM7, XRCC2, RAI14, PTGES, PLD6, RFXAP, FBXO11, BPTF, DNAH3, SNX5, STX1A, SCFD2, ORAI1, PLEKHF1, ARB2A, LHFPL2, PRKACG, REP15, SLC35B4, FAM204A, SLC44A5, RNF144B, MORN3, CD109, RANGAP1, DDIT4L, YIPF7, B3GAT2, DUSP5, TRPM3, FAM107B, QKI, NUP205, CCSER1, TSPYL5, UTP18, TARBP1, PEAK1, XRCC5, TGFBI, CRACR2A, EP300, HSD17B3, CCKBR, LCORL, RCN2, ZCCHC3, LMNTD1, PPP1R21, INTS10, TMPO, SLC22A2, IGF1R, CYS1, AKR1B1, OTULINL, ERV3-1, SAFB, PARP8, RND1, GHITM, NUDT7, SHLD1, GPHN, ZBBX, CD200, ADRA2A, DLGAP2, SYNJ2BP, HERC4, HK2, CHRNA7, PAK1, KICS2, PDCL, KSR1, CLEC4E, NIPSNAP3B, CYB561, PIK3C2B, BPNT2, MLLT3, RBM19, PTCH1, RNF183, LHCGR, PLPPR1, KHDRBS3, VPS37D, CCBE1, FER, GPCPD1, GINS4, SMAD7, SYNM, AREG, VPS13B, OSTN, LAMTOR3, BCL9, DCD, TIMP3, CCT6B, DPYD, TLE1, NECTIN3, CYP39A1, UTP6, FBXO46, SIPA1L2, ZDHHC13, TRERF1, ZAP70, KLF12, GOLGA3, EDAR, APOH, ADAMTS20, CDK6, MGST2, NRG3, MCPH1, NPM1, GRXCR1, MYL12B, ZFAND4, DYNC2I1, GSDMC, MYOD1, CTSC, KCNMA1, INO80D, TAS2R10, OTULIN, RPRD1B, ELP1, NEK3, FSIP2, UBFD1, OSBPL5, NOL4, TTI1, CKAP4, ARPC4-TTLL3, CEP112, UACA, PRKCA, SYT4, C3AR1, ZNF117, ID2, TANC2, SPP2, ARFIP1, ARHGEF4, MCU, G2E3, SPDYE3, GJC3, WNT5A, TIMM17A, MCC, MSRB3, GTPBP10, CD180, NKX2-6, HACD2, SAFB2, CBLN4, SIGLEC15, MEAF6, HS3ST3A1, GEMIN5, NCKAP5, ZC3HC1, NOCT, PRDM2, LRRC7, MEX3C, HSD17B7, TMEM117, PLET1, ART5, ADCY9, H1-7, BAZ1A, PTPRT, FXYD6-FXYD2, NME2, MAGI3, TRAP1, IGFL4, PSMB7, ALB, ANXA4, GBA3, DNAJB6, CCDC69, LRBA, OPN5, HTR7, SLC30A1, SLC24A2, PBX3, CHLSN, TBC1D22A, AAK1, CALM2, SIRT1, CACNA1B, SLC6A11, RGSL1, TESPA1, ZNF429, GCOM1, UNC5CL, PRKD1, KIAA0825, NAV2, COPB2, GRM5, RUFY1, KCTD16, LHX5, CREBBP, TSC22D2, POU3F1, SKOR2, SUV39H2, AMER3, MSI2, VWA3B, HECW1, SNIP1, RGS10, LRRC8B, DPYSL5, KLF4, MRGPRX2, EVA1A, MFSD1, ENC1, ZSWIM6, TMTC1, SMIM19, ANXA2R, SPOCK3, STAC, ASB8, HEPHL1, MOB3B, GPAM, CIROZ, NDUFAB1, NKAIN3, ROS1, SLC14A1, ATG3, LRRC40, ACSS1, LTA4H, TMEM169, TBXT, MRPL15, DCN, HMGCS1, FXN, WNT2, ERCC8, GRM3, TFAP2C, LHX8, IGLL1, ZBTB35, MYO16, ATF2, DNAH8, TMEM154, COL28A1, SLC25A36, GRIP1, TES, CHD6, PLXNA4, HS3ST4, APPL2, HAPSTR1, ST3GAL1, CCDC40, CPQ, BEND6, CEACAM6, MRPS24, SDR42E1, LHX4, AKAP1, GDAP1, SLC10A1, ZNF85, TRIM4, SLCO3A1, SERPINB9, TPGS2, CHCHD10, RDH13, SLC22A16, CAMK2D, BANF2, AGBL5, THSD1, CBLL1, KLF11, QPCTL, TDRD5, FILIP1, PLEKHG7, ISM1, SPATA31D1, GRID1, SELENOP, XKR6, INHBA, XKR4, FPGT-TNNI3K, ANK1, C22orf23, XPOT, PIAS2, PDCD6IP, SYT14, SCAMP1, SENP1, SNX18, CACNA1E, SC5D, ZHX2, RASEF, MAPRE3, CXCL14, TRABD2B, EBF3, CAST, HACE1, TCP11L2, POLR2M, HDAC4, C6orf132, CRB2, RAB23, MYL12A, COX16, ZNF692, ANKRD17, MXD1, AZGP1, METTL5, TMEM127, INPP5A, SOBP, TCF12, ART1, AGTPBP1, GPER1, GALNT18, SHANK2, SPACA7, ZFAT, NDUFAF2, SLC39A11, TENM4, E2F3, POMP, TECTA, PLCG2, UQCRC2, NEK5, FLT1, NOVA2, CMIP, CNTNAP3, CDK5RAP2, PRR23E, FABP5, BMP2, SFTPB, CEACAM5, MDGA1, DUSP14, UBE2E1, SOX6, DNAJB14, AICDA, DSCAML1, DUSP19, PGM1, NCKAP5L, MYO3A, CD2AP, BLVRA, OR52W1, RP1, CDCA7, CCDC141, SPTY2D1, PRKCB, MAFB, THEMIS2, PAK4, DRD5, UTP20, COL6A3, CCDC61, EIF5B, GRAMD4, SLFN13, NUP35, KRAS, TPRA1, KCNF1, CDO1, BUD31, NUCKS1, OSBPL10, PPFIA2, ING5, CCL28, EPHA7, RSU1, DNPEP, MBOAT1, KCNJ12, KIAA1328, TRIO, C12orf56, TIAM2, RIGI, ACE, TMEM131, FGGY, SEC24D, CNTN2, GP6, CIDEA, FOXD3, ZNF366, URGCP, TCL1A, DUSP26, STX18, RB1CC1, ENPP6, CARTPT, TAFA3, LACRT, POP4, SERTM1, PRIM2, ELOVL7, RARB, GJD2, CCDC38, FGF12, GIT2, DOCK4, KRABD2, ZNF3, CREG2, PLIN2, EHD3, FAM135B, MRPS28, DAP, BSPRY, TMEM120B, ASPRV1, NUP98, CCL8, SDC3, MRPS22, GM2A, UTP14C, EFHB, TP53BP2, GAD2, EMSY, CTSL, SEMA3D, PRKACB, BTF3, DNTTIP2, ITGB5, TFAP2B, ELF2, UNC5D, CEACAM3, TAF8, IDE, SFRP1, TPK1, WDR72, UBE2E2, ERAP1, NRP2, SLFN14, CCDC190, ZFAND2A, RSPO1, MICU1, CASP12, SCNN1G, TUNAR, C16orf82, REV1, KIAA1958, TTC9, SMNDC1, SIX3, ZNF618, PTAFR, OR2Y1, FRMD4A, EXOC4, TAAR8, PRR15, AQR, GRK5, SOX12, CHFR, TMSB10, CAV2, RELN, HDAC9, MB21D2, TMEM18, COX10, TFAM, TTLL11, TUBGCP3, CTBP2, PLEKHM3, PTPN7, KCTD12, PLEKHG1, DENND4C, FSTL4, IRF2, GNL2, KCTD8, TRPM1, ICA1, TRPC1, FBXL4, GLCCI1, TXNDC9, TMED7-TICAM2, SMOC1, AFF3, TYW3, HAO1

Column: 41467_2019_9773_MOESM14_ESM.xlsx-Supplementary_Dataset_11-Supplementary_Dataset_11_Predicted_regulatory_effects_of_genes_SR__Bcells_r2_0_5
Caption: Supplementary data 11
Genes (1272): PRKCD, TLR10, NINJ2, KCNK13, PSMA3, MGAT5, ZNF791, HNRNPA1L2, TENT5C, CSNK1G3, ARL14EP, ZBTB47, BCL2L13, KIF5C, SGSH, ZNF35, HSP90B1, EGFR, FAM167A, KREMEN1, SP5, UBE2G1, EBLN1, DNMT3B, KCNA4, KCND3, ABHD6, ACAN, SLA, IL33R, CHURC1, CABCOCO1, BBS4, TTC5, GCLC, PDE4D, PROC, MRPL55, PPP3CA, RAB15, CNTN1, SPIDR, BAZ2B, AP1AR, SECISBP2, LCE2C, FOLH1, BCKDK, PIGU, IL36B, ITK, ELAVL4, SLX4IP, CSGALNACT2, POLD3, CORO1C, PSPH, SCAMP2, WBP1L, FBXO42, CMTM4, NUDT14, BLTP3B, TOB2, SCG2, RPS8, PDCD11, GAD1, SCN1A, USP28, NACA2, HINT2, AFG1L, RTBDN, ABTB3, TRIR, SLC35A1, GOLPH3L, ZBTB16, ENSA, IER5L, SSH3, GIMAP1, CADM3, BLK, SEMA4D, PLCE1, KIF20B, GLI2, IGF1, WDR83, SH3GLB2, SNX14, CHAT, MPEG1, RYBP, LMO2, WDR83OS, IL36R, GTF3C3, ZNF589, POLR3H, FNIP1, ITPK1, CALHM3, RPP14, ABCA7, EBF2, WDR62, EIF2AK1, NPY, KRTAP9-9, ZNF521, TDRD3, ACOXL, RPAP1, FBXO31, GATB, SCN11A, HPSE2, ATF1, ITIH4, NCOA2, IGF2BP3, LMO1, OR13J1, RASAL2, PRDM6, CREBL2, IFRD2, TRIP11, TAOK1, NAP1L1, CACNA1C, RBMS2, DYRK2, C6orf163, CXCL9, EMILIN3, R3HCC1L, WNT3A, MFF, CYP2C8, PIEZO2, PWP1, FOXO1, EPS8L3, CARD8, TCF7L2, POLE2, DENND4B, FUT8, SBF2, KCTD14, SLC16A12, COX5A, GLT8D2, COMMD3, SLC9A4, SLC39A1, HLX, HEATR4, STK31, ESYT3, NMUR2, SYT13, DDHD1, GNG7, XRCC1, NCOR2, HHLA2, CD59, ZNF749, CALHM1, SCYL2, UCK2, AKR1B1, SMG6, SS18L2, SEC23A, SPMIP6, ZSCAN20, HTR3B, GEMIN2, CCDC196, AGBL1, ARF1, PITPNM3, AKAP13, FAM219A, GNA14, RPL37A, CLDN7, STK38L, TAF4, DYM, IL2, CHD7, IBA57, KRTAP2-1, SEC22C, INA, DNAJC13, GATAD2B, RAPGEF6, HIP1, STXBP5L, CROT, SDAD1, ATXN3, MPPED2, WDR48, POC1A, LMAN1L, CEMIP2, FAM107A, MINK1, AKR1A1, GTF2E1, DHPS, ABRA, PELI1, B3GALNT2, DAZAP2, ATF7, CNTNAP5, DNAJC16, DCP1B, LHFPL6, CR1L, MACF1, CSDE1, KLHL22, MKI67, VPS37A, RPL17-C18orf32, PHKG1, NUP210L, CNOT2, IL11RA, FDX1, USP48, ENOX1, GPR12, N4BP1, CDKN2A, ESCO1, DAO, NARS2, AAR2, SCAP, ARMH1, GC, PCF11, ATP13A2, DLGAP4, MYO18B, CHCHD2, PUS1, RASD2, SSBP3, PRKD3, CHD2, UBE4B, AKIRIN2, CPLANE2, CCDC7, CTTNBP2NL, ATP6V1C1, SMAD1, GRPEL1, RASGEF1A, EXO1, SLC25A44, PRL, GPR33, FOXN3, PPARG, RHOD, PGAP1, PHLPP2, IL18RAP, ARNT, PROSER3, FLACC1, GDAP2, CDC25A, NCOA3, NDUFS5, FAM3D, CYB5R1, ZNF445, SLC6A19, FRMD4A, ZCRB1, ZNF821, ZBTB32, OXR1, MEF2C, PPP2R2A, EPB41L1, ARHGEF19, NOB1, NUMBL, KLF7, GP1BA, TSPAN12, HTR3A, CA12, PCGF6, ANKRD42, VAV2, CHST1, SAT2, STX2, EXOC5, HAVCR2, CPOX, LARGE1, CTDP1, GRIA1, ABHD17B, JPH3, GLYCTK, ZC3H7B, EP400, RIN3, PPHLN1, DLL4, CUTC, RNF41, FOXO3, ABCC2, MTCL1, SETD2, CYP2A6, FCHSD2, ACOT11, MAP4K5, GPR15, NEK1, MRPL14, IL1RN, GPR78, AKR1B10, TMEM106B, MITF, SLC4A4, HIC1, LPIN3, SLC3A2, TDG, STARD13, PARP2, PIEZO1, C2CD4B, ZNF74, FOXC1, LCE1F, SYT1, JUNB, PADI2, C1QTNF12, MMRN1, IRGQ, ZC3H12C, ZNF608, NRP1, STT3A, RNF11, TBC1D10C, SPAG1, PMF1-BGLAP, INSL6, ANAPC4, TTC7B, BCL2, PLEKHG4B, POLR2K, SLC7A10, ATG16L2, ALAS1, IGFBP5, NT5E, TBX18, ENO3, NME6, ANKRD33B, CAPRIN2, KCNJ2, EN1, RNASEH2A, PTPRC, ARHGEF1, ATAD5, CFAP53, SMIM8, RDX, NEDD9, ACTMAP, TOPAZ1, SCTR, KRTAP9-1, INSYN1, ZDHHC2, EEIG1, IST1, ATRNL1, BMPER, PITX2, LCE2D, TRMT44, UHRF2, SIM2, LTBP4, EIF2AK3, IL17B, CPEB4, CTSS, SLC34A2, ARAP1, ZNF510, MB, DDI2, AUH, VWA8, BLNK, CFDP1, GET3, SLC2A4, OR13A1, TIMP4, PC, SAV1, NKX2-2, CYP19A1, UBE2E3, SPATA21, TEF, CNGA3, PTCH2, FARS2, DNAAF2, IL36A, ITPKC, COMMD7, MED15, CFAP68, SIRPG, KIAA0040, IFNG, PTPRM, IWS1, OR5AN1, TSPOAP1, ASB4, CDH1, RANBP6, ZNF782, SLC8A1, SRGN, TMEM26, DNAI1, ALG10, MARVELD3, ERCC3, ALDH1A2, CABP7, FAM241A, DIRAS2, LCE4A, QTMAN, MSMP, ACTR3, ZDHHC14, SREBF2, RABGAP1L, MANF, TP63, BOD1, AIM2, CHD6, DOCK10, CCR9, ZNF536, IQSEC1, CHIT1, NAAA, ING3, MCL1, LTK, ULK3, CADM1, TOP1, CEP43, SIGMAR1, FBXO45, VPS18, PPP4R1, KIAA1671, AP1G1, NRDE2, HIVEP3, TFAP4, XRCC6, ENTPD3, DMBT1, AGPAT4, FOXF2, ANKRD18B, PIGN, SLCO4C1, NPFFR1, FBLN5, C11orf86, SLC7A8, RPSA, BTG4, SLC39A10, HNRNPUL1, MED21, BHLHE40, PLCG1, LCE3A, MED13L, CHURC1-FNTB, WWP2, ITGAM, TEX26, ANTXR2, FCRLA, KDM3A, SDK1, TWF2, NRG1, CLEC18A, ZCCHC4, BLOC1S6, CERKL, C1orf185, ZNF502, DMRTA1, ITGA2, LCE3E, ASPG, RPS6KA5, COQ8B, NIPBL, ACSF3, CD320, MYO7B, EXOC2, KIF9, SRXN1, STIMATE, MYO5B, POU6F1, NGF, TBX4, A3GALT2, SELPLG, ZCCHC14, ABI3BP, IGFBP2, ART3, RGCC, KRT33A, CFAP61, AP1B1, VWA5B1, STON2, FBXO3, TMPRSS12, PSMD14, ISG20, PMF1, EDN2, SETDB1, BBS10, CUX1, CHRM1, NUMB, LIN9, BCAR1, RAN, GATAD2A, SIK3, CPLX3, PPM1M, RPIA, IL33, LRRK2, ACAA2, NKX2-3, CEP170, CTDNEP1, CCDC122, ITGA6, MED7, GOT1, RASA1, AGO2, CD47, LUZP2, MAN2B1, SLC38A1, PFN1, DPYD, ITCH, SORBS2, DNTT, SLC44A3, TSHB, TRHDE, RNF152, ADAMTSL4, ALDH1L1, TSN, TMEM179B, SYT6, SYNE3, PRPSAP1, CNMD, ARHGAP15, DLG2, PREP, IL5RA, NME9, PSMC1, LRFN5, POU2AF3, CDK19, TMEM8B, MPI, DPP10, ATP8B4, BEST2, ZKSCAN7, NAIF1, B3GNT2, SYN2, CYP27C1, SPARC, HSPB6, ARMC8, KIF26A, VIPAS39, GBF1, ATP11B, CEP120, BUD13, NMNAT1, GIMAP2, NR5A2, FAM174A, TRIM72, UQCC6, NQO1, TMEM161B, MAP3K9, PAFAH1B2, UBE2O, CAMP, SLK, PRKCH, SLC12A7, EGLN2, ADORA3, SHANK2, RNF212B, FSHB, RALGPS2, RHPN2, TSPAN2, KRTAP29-1, ACSS2, CHRNA2, CYP1A2, RNF19A, ITGB8, B4GALNT3, CCDC12, TBCE, PSEN1, PLEKHM2, ZEB2, PLEKHO2, DNAAF9, MTMR7, CRLF3, ARHGEF7, LRRC8A, CHRNE, PHOSPHO1, TRPC6, RPP25L, FEZ1, MIA, TAB2, KRTAP17-1, PON2, ROBO4, FAM149A, RET, ABCB4, TNFRSF13C, IL10RB, LCE3D, RUSC2, DHODH, TPBGL, SLC27A2, CERS4, ARHGAP22, TBC1D14, IFNAR1, KLHDC1, PALLD, ZMYM5, TEP1, IGFLR1, ACP3, MYO1D, CASP8, ST3GAL4, UPK1A, UST, LIN37, OBSCN, LGI3, CEBPA, DNAH1, HPF1, EIF1B, TTC39B, PHC2, EIF2B3, ST8SIA4, CFAP206, GXYLT1, TRAPPC6B, CXCL10, NCK2, KRTAP9-2, BCL2L14, LRRC20, SPRED1, TAT, COL6A6, DEPTOR, USO1, SLC30A5, PCNX1, TLR9, BCKDHB, TXN, TMEM17, ARHGAP33, CSRNP1, P2RX7, ZNF823, WDR64, CDKN2C, IFT57, NDUFC2-KCTD14, THSD7A, LPCAT1, ABCB5, CERS3, PTPN1, PREX1, YAF2, C2orf66, ITPR1, TK2, KIFBP, MROH5, CCDC97, GSAP, RELCH, AGBL4, MTAP, ZZEF1, PARP1, RNPC3, MARCKS, PTPN23, ISX, NT5DC1, SHQ1, ZNF490, PHEX, DPPA4, PRSS48, ITGAX, SSH2, SCARF2, PARP11, SUMF2, MEIS2, STOML3, LPL, NUBPL, RBBP8, TWSG1, TM7SF3, SPHK1, PRDX2, NCOA6, COL6A5, SSH1, RBM33, REEP4, EFCAB11, NABP2, PRXL2C, MSRA, ST6GAL1, DMRT1, CSMD1, TSGA10, ETHE1, CTAGE1, KPRP, ADRA2A, ARL8B, KLHL25, PRICKLE1, MYT1L, TF, ZPR1, OPCML, TRAM1, SYK, TGFBR2, SEZ6L, RAB3GAP2, NFKB2, CHST4, TNPO2, ARID2, GUK1, ERBB4, ERCC6, SCAF11, GNAQ, TRAK2, PRR5-ARHGAP8, LAT, CNOT1, WDR82, TMEM98, PAX1, SLC1A6, FYCO1, ST6GALNAC4, FHIP1A, STN1, ICOSLG, HS3ST5, EPC2, ANKDD1A, PHF7, DDX51, POU2AF1, LRRC30, FAM219B, PDK1, ARHGAP20, ITPKA, SDHB, SV2C, TBC1D21, UPP2, IKZF2, PALM2AKAP2, PHF5A, CYTH3, CHAC1, ZNF114, LCE1E, DCUN1D4, TRA2A, KRTAP1-1, ZNF652, B4GALT5, KRTAP1-5, SEC14L1, EXOC6B, TTC29, IPO8, RIC3, C11orf91, HMGN2, ZHX3, DTX4, RCL1, GBP1, ULK1, SEMA4A, DNMBP, PTPA, RARS2, OASL, PAX7, SCLT1, KRTAP9-7, TTC21A, KRR1, ZDHHC7, FBXW9, MAL, MPHOSPH8, SGMS1, HGSNAT, CPSF6, SLC30A4, OXGR1, PBRM1, MRAS, PHF23, SUN5, RBPMS, KCTD21, KIF2C, RBMS3, TTC39A, KIAA0319L, OSMR, MAPRE1, TANK, RFT1, CETN3, MRPS31, SGSM2, OR2L13, NT5DC2, KYNU, MAML3, CNPY1, PSENEN, PHLDA1, MAP3K2, KCNJ6, NOXRED1, CRISPLD2, TUB, IQGAP2, VWA3B, SPTB, UBE2J2, RNLS, CNOT7, SCMH1, HTRA1, POR, ITGB1, CD19, OTUD4, SLC4A11, PCBP2, SAG, MBP, ATRN, TXNDC8, ABHD5, DIPK1B, STIMATE-MUSTN1, LRIG1, KRTAP4-5, ORC3, TCAIM, GPAM, INO80C, CREB1, CCDC102B, SFMBT1, KLHL18, PLD2, ACAD11, ALCAM, NCAN, TFPI2, CPED1, INPP5D, SEL1L, C11orf87, ARHGAP26, ERGIC1, OR7C2, KMT2B, SNCG, ZMYND8, CSF1, TIFA, LRIG3, PLCL2, EMID1, USP15, NFAT5, SYT12, LRR1, CWF19L1, AP1S3, DIP2A, KRTAP9-6, COL11A1, BRF1, KDM2A, CTSV, NPR2, COG6, FAT2, PTEN, MAST1, COX6B1, L3MBTL3, TOPBP1, STK4, DPP4, DSCC1, GAB2, RPRD2, KCNMB4, KRTAP3-1, NIPAL2, LZTFL1, JAK2, PHACTR1, PKD1L3, PVALEF, C12orf71, NDRG4, CCR6, FRMD5, SLC37A2, PANK1, PXK, MGMT, CCT6A, OR7A17, VAV3, DCTN3, HOOK2, CSPG5, USP42, ELOVL5, LRRC41, FOXP1, CASP10, ATG16L1, TDRD9, RNF216, SLC18A1, PDLIM1, ANKRD30BL, C1orf35, TMCO5A, PNRC1, HES1, LCN10, SH3BP2, STUM, CDKAL1, RPS6KA1, BRMS1L, POLR2G, PPP1R3A, CS, INPP4A, PHB1, KCNB2, TPD52L3, CCDC134, CDC42SE2, KRTAP3-2, SRP54, TMPRSS3, TTC21B, TPRG1, SNCA, TMEM135, MGAT4A, MRPS5, EPHX2, ARID3C, OPALIN, PDE4B, TMC2, DENND1B, USP3, ARID4A, RBMS1, SLC35F5, FRK, USP12, ENHO, EDNRA, ATL1, GLIS2, DIP2B, GJC2, SPTLC1, SLC35G4, RAD50, ATXN1L, CDH3, GLS2, TCF15, ATP6V1G3, MLLT10, PIK3R1, HNRNPA3, LCN6, ZNF197, IFI16, ARHGEF3, TGFB1, TRIM33, ITPKB, NCKIPSD, TNKS, IFNGR1, BEST4, HECW2, ARSJ, PSEN2, PKN2, SIDT2, CCDC150, CMYA5, SLC9A2, SLC5A10, TOMM7, TRIB1, CD44, KLHL40, SYT10, CCND2, TOMM20L, RFPL4B, ST6GALNAC6, LIPG, CSK, IL6, INSL4, ELP6, NUPR2, OR11H4, VPS13A, IL18R1, PEX5L, KPLCE, SUMF1, ANKRD10, NT5C2, GCG, DHX30, IL38, GIMAP1-GIMAP5, RIMS2, RAB38, TMEM244, SPOCK1, STARD10, INSIG2, PRPSAP2, KLF3, SNRPA, DUSP6, COA5, TLR3, ACSM6, FAM177A1, RPH3A, MBD5, GIMAP6, CRYBA4, SLC6A20, UGT8, TMX3, GORASP1, CR1, MARK1, TTC28, TG, NMU, IL36RN, RPH3AL, CD247, KLF6, FOCAD, CBFA2T3, KANK1, STAU2, CTNNBIP1, MAFB, SND1, FAF1, CIC, FREM2, SLC6A12, IL21, GARIN3, RNGTT, PRDM1, MON2, NRAS, ADIRF, DIAPH3, RPL36AL, PSPC1, RAB3C, PTPN11, SDCCAG8, RGMB, TAMM41, UBE2W, CBLB, NKTR, RBP7, CXCR6, NREP, TRUB1, CNTFR, AQP9, KCNS1, ECHDC1, APOA1, KRTAP2-3, TIPE3, NIN, DNAJC1, NRROS, GATD3, SPECC1, CCNH, SHKBP1, KRTAP9-4, FAIM2, STK39, CYP26B1, PRR5, MPO, MAP1LC3B, PI4K2B, BTBD19, GMIP, NBEAL2, AMPD1, LIPT2, SPRY2, ECRG4, FOXK2, LZIC, NALCN, TERB1, TARS2, CLMN, GADD45G, KRTAP16-1, SLC9A8, TAF6L, SDF4, SPR, EMX1, NFATC1, GTF2E2, HEPACAM, URI1, LCP2, PBX4

Column: 41467_2019_9773_MOESM8_ESM.xlsx-Supplementary_Dataset_5-Supplementary_Dataset_5_Predicted_regulatory_effects_of_genes_GW__Monocytes_r2_0_5
Caption: Supplementary data 5
Genes (486): FLAD1, JADE2, METTL1, SPON1, MRM1, RPS6KA4, HECTD4, LPP, BCAS1, MAP3K14, CACNA1I, PTPRK, NAA25, RAPSN, HOXA1, FOSL1, ZBTB8B, BACH2, MERTK, EFEMP2, IFITM3, PLXNC1, SLC34A1, CLEC16A, RSPH3, PPP4C, HSD17B4, IQCJ-SCHIP1, RASA2, TRIB2, SYDE2, EIF1AD, CTLA4, C1orf52, CCR4, TRAF3, POU5F1B, S1PR5, PXT1, MPV17L2, EXOC6, ESPN, ETS1, ZNF532, C4orf36, ATXN2, HAAO, RAD51B, FCRL2, KCP, KMT5A, CXCR5, MYO19, SH2B3, CISD2, ZPBP2, CARD11, PTRHD1, NDNF, DAB2, WWOX, TNFRSF1A, STAT4, IL20RA, ERG, PRXL2B, LTBR, NSL1, CCNE2, IL22RA2, CENPO, OLIG3, BRAP, TOP3B, DRAP1, MTRFR, RPS6KB1, EAF2, VANGL2, SLAMF1, CIMAP1B, ADAM15, CATSPERZ, CD48, LBH, CXXC4, PARP10, RNFT1, TNPO3, BCL9L, DEXI, FCRL3, TBC1D3G, NCF4, SENP7, PLEK, EFCAB13, BSDC1, LDLR, ORMDL3, JAZF1, CSF2RB, PLAU, CKS1B, ESRRA, MAPK1, RPL24, AFF1, SLC15A2, NPEPPS, ZNF365, IKZF1, OGFOD2, NCAPH2, TNFRSF25, ABI3BP, CD28, IL12A, BATF3, EPS15L1, MANBA, CST6, MPHOSPH9, FAM167B, CAVIN1, CAPSL, PHLDB1, SPRY4, IMPG2, LRRC34, BAD, CD80, ARHGEF25, PPM1F, LMAN2, NDST2, AMN, SLC9B1, PIGW, NRBP2, ZBTB11, FOXP1, RHOH, ZC2HC1A, KLHDC7B, IL15RA, CYP2R1, STK38, NCOA5, KPNB1, CD6, ARHGAP31, RRAS2, TM9SF2, PDE4C, DYNLRB2, NCOA1, MIF4GD, SRSF3, DKKL1, FUCA2, IQGAP1, NAMPT, ANAPC1, LCK, RASGRF1, TNFSF14, SLC6A16, FRMD6, UPK2, TMEM39A, ACTRT3, PRM1, AVIL, PTRH2, IGSF23, RBM17, SBNO1, GRINA, TMEM87B, GSDMB, MCM9, AHI1, LRRC3C, CD200R1, ARL6IP4, FAM184A, SYF2, SLAMF7, TAF3, RUNX3, VDAC1, CCDC88B, CAMK2G, CALCB, NPPB, DOC2A, TIMMDC1, JAK1, ZNF438, ARHGAP27, IFI30, ZNF697, EXTL2, ENTHD1, FCRL4, LRRIQ4, NDFIP1, CDK2AP1, ILDR1, KLF2, ITGB3, BANF1, CHRNA9, C3, RREB1, PRDX5, LY86, MADD, GRAP2, IRF8, KREMEN2, SESN3, MTF2, ATG4D, RPL5, ELMO1, PSMA1, MECOM, KIF21B, CDK4, PTPN11, ACAD10, CHRM4, YPEL1, PKIA, CUX2, IL7R, KCTD20, ACP2, ACTN1, STAT3, CYP24A1, ALDH2, DPH5, PBXIP1, TP53INP1, GFI1, RGS21, B4GALNT1, PTGER4, TYMP, OS9, MYC, TLCD3B, CD86, DIPK1A, ATP23, SPMIP7, ADCY3, POGLUT1, THSD7B, PUS10, ALDOA, ZGPAT, CTDSP2, NDUFAF6, GDPD3, ITSN2, MYNN, DLEU7, HEATR6, S1PR1, ETV7, CD5, VCL, SPRED2, ZNF746, TBX6, TSFM, UBASH3B, TNP2, GGNBP2, GATA3, PHACTR2, CD226, ADO, KASH5, ASF1A, PVALB, RAVER2, RAPH1, KCNK10, KEAP1, MMEL1, CHST12, RCOR1, SCO2, PHEX, RGS1, PITPNM2, FIMP1, TTC34, SPI1, HCLS1, RPL6, IL2RA, TRPM4, ZMIZ1, DARS1, LEF1, FLVCR2, CBLB, SMARCA4, PHETA1, ZFP36L2, PFDN4, CDHR3, CLTC, ZC3HAV1L, VEGFB, GNG2, ZBTB7B, CD70, TEC, IQCB1, CD69, DDAH1, SCNN1A, PRM2, PRR5L, MALT1, PYGO2, SPATC1, SANBR, HDGFL2, TUBD1, CLYBL, GNPDA1, KCNH8, TSEN54, IRF5, NPPA, FCRL1, IKZF3, PLCB3, TRAFD1, BATF, TEAD2, EEF1AKMT3, GSDMA, GLB1, SP140, IDE, PHGDH, LITAF, CXCR4, TET2, TSGA10IP, CEP85L, ZPLD1, SART1, MYB, SLC25A19, CTSH, COPB1, TSPAN31, SLC12A5, LRRC31, CYP27B1, TREH, INTS8, SOCS1, ZBTB38, SATB1, PDE3B, LCLAT1, HBS1L, THRA, MAF, ABCB9, CD5L, SP110, MTHFR, GALC, AK4, CACNA1S, MAST3, ZFP36L1, DOK6, UBXN6, CPT1B, YPEL3, NANS, KIF11, GPR65, TBX21, SLC9B2, ZNHIT3, CD58, CD37, SYPL1, PIK3R2, FAM76B, BCL10, FBXO48, SHC1, ZC3HAV1, SDK1, GGA3, CLEC2D, RGS14, CMC1, PDE4A, FNDC1, TAGAP, LIMK2, GRB7, NGRN, MYBPC3, NLRC5, TNFAIP8, VCAM1, TCF7, MXD3, ALPK2, SOX8, REL, ANP32B, RILPL2, PPA2, ATXN1, TRIM14, PVR, TRMT112, TMEM94, NR1D1, UBE2D3, RMI2, TBKBP1, EPPK1, ANKRD55, TENT4A, MAPK3, ZSWIM8, EIF3B, DHRS11, KIAA1549, HHEX, INAVA, ALCAM, TXK, DDB2, VMP1, DDX6, CLCN6, LENEP, GOLGB1, KCTD13, SLC30A7, ACTRT2, PSMC3, INSC, KRABD3, PEX2, NR1H3, PLEC, SLC2A4RG, SPEF2, TRIM71, EVI5, BCL6, TNFRSF14, AGAP2, TNIP3, C11orf68, EOMES, TGFBR3, MRPS7, TOX2, IQCN, SLAMF6, RAB3A, GRB2, CD40, DPY19L4
